Source: Rummagene, which extracts columns of genes from supplementary tables. Genes are given as human symbols even where the study used another organism, and not in the table's order.

Genes (1219): A2M, ABL1, ABL2, ACAN, ACE2, ACP1, ACP5, ACVR1B, ACVRL1, ACY1, ADAM12, ADAM9, ADAMTS1, ADAMTS13, ADAMTS15, ADAMTS4, ADAMTS5, ADCYAP1, ADGRE2, ADGRG5, ADIPOQ, ADM, ADSL, AFM, AFP, AGER, AGR2, AGRP, AGT, AHSG, AIF1, AIMP1, AIP, AK1, AKR1A1, AKR7A2, AKT2, ALB, ALCAM, ALDOA, AMH, AMIGO2, AMN, ANG, ANGPT1, ANGPT2, ANGPT4, ANGPTL3, ANGPTL4, ANK2, ANP32B, ANXA1, ANXA2, ANXA5, ANXA6, APCS, APOA1, APOB, APOD, APOE, APOL1, APOM, APP, AREG, ARG1, ARID3A, ARPP19, ARSA, ARSB, ARTN, ASAH2, ASGR1, ATP5F1B, ATP5PO, AURKA, AURKB, AZU1, B2M, BAD, BCAM, BCAN, BCAR3, BCL2, BCL2A1, BCL2L1, BCL2L2, BCL6, BDNF, BGLAP, BGN, BID, BIRC3, BIRC5, BIRC7, BMP1, BMP10, BMP6, BMP7, BMPER, BMPR1A, BMPR2, BMX, BOC, BPI, BRF1, BSG, BST1, BTC, BTK, C1QBP, C1R, C2, C3, C5, C6, C7, C9, CA1, CA10, CA13, CA2, CA3, CA4, CA6, CA7, CA9, CADM1, CADM3, CALR, CAMK1, CAMK1D, CAMK2A, CAMK2B, CAMK2D, CAMKK1, CAPG, CASP10, CASP2, CASP3, CAST, CAT, CBX5, CCDC80, CCL1, CCL11, CCL13, CCL14, CCL15, CCL16, CCL17, CCL18, CCL19, CCL2, CCL20, CCL21, CCL22, CCL23, CCL24, CCL25, CCL26, CCL27, CCL28, CCL3, CCL3L1, CCL4L1, CCL5, CCL7, CCL8, CCN2, CCN4, CCN6, CCNB1, CD109, CD163, CD177, CD200, CD200R1, CD207, CD209, CD22, CD226, CD244, CD27, CD274, CD300C, CD33, CD36, CD38, CD4, CD40LG, CD47, CD48, CD55, CD59, CD5L, CD63, CD70, CD80, CD83, CD84, CD86, CD93, CDC37, CDC42BPB, CDH1, CDH12, CDH15, CDH2, CDH3, CDH5, CDH6, CDKN1B, CDNF, CDON, CEBPB, CFB, CFC1, CFD, CFH, CFHR5, CFI, CFL1, CFP, CHEK1, CHEK2, CHGA, CHI3L1, CHIT1, CHKB, CHL1, CHRDL1, CHST15, CHST2, CHST6, CKAP2, CKB, CKM, CLC, CLEC11A, CLEC1B, CLEC4M, CLEC7A, CLIC1, CLU, CMA1, CMPK1, CNDP1, CNDP2, CNTF, CNTFR, CNTN1, CNTN2, CNTN4, CNTN5, COL18A1, COL23A1, COL8A1, COLEC11, COLEC12, COMMD7, COTL1, CPB2, CPE, CPNE1, CRELD1, CRIPTO, CRISP3, CRK, CRLF2, CRP, CRTAM, CRYZL1, CSF1, CSF1R, CSF2, CSF3, CSF3R, CSK, CSNK2A1, CSRP3, CST1, CST2, CST3, CST4, CST5, CST6, CST7, CTF1, CTLA4, CTSA, CTSB, CTSC, CTSD, CTSE, CTSF, CTSG, CTSH, CTSS, CTSV, CTSZ, CX3CL1, CXCL1, CXCL10, CXCL11, CXCL12, CXCL13, CXCL16, CXCL5, CXCL6, CXCL8, CXCL9, CYCS, CYP3A4, DAPK2, DBNL, DCN, DCTN2, DCTPP1, DDC, DDR1, DDR2, DDX19B, DHH, DIABLO, DKK1, DKK3, DKK4, DKKL1, DLL1, DLL4, DNAJB1, DNAJC19, DPP7, DPT, DSC2, DSC3, DSCAM, DSG1, DUSP3, DYNLL1, DYNLRB1, DYRK3, ECE1, ECM1, EDA, EDA2R, EDAR, EEF1B2, EFEMP1, EFNA2, EFNA3, EFNA4, EFNA5, EFNB1, EFNB2, EFNB3, EGF, EGFR, EHMT2, EIF4A3, EIF4EBP2, EIF4G2, EIF4H, EIF5, EIF5A, ELANE, ENG, ENO1, ENO2, ENPP7, ENTPD1, ENTPD3, ENTPD5, EPB41, EPHA1, EPHA10, EPHA2, EPHA3, EPHA5, EPHB2, EPHB4, EPHB6, EPO, EPOR, EPS15L1, ERAP1, ERBB2, ERBB3, ERBB4, EREG, ERP29, ESAM, ESD, ESM1, ESR1, ETHE1, F10, F11, F2, F3, F5, F7, F9, FABP1, FABP3, FABP5, FAM107A, FAM107B, FAM3B, FAM3D, FAP, FAS, FASLG, FCAR, FCER2, FCGR1A, FCGR2A, FCGR2B, FCGR3B, FCN1, FCN2, FCN3, FCRL3, FER, FETUB, FGF1, FGF10, FGF12, FGF16, FGF17, FGF18, FGF19, FGF2, FGF20, FGF23, FGF4, FGF5, FGF6, FGF7, FGF8, FGF9, FGFR1, FGFR2, FGFR3, FGFR4, FGG, FGR, FLRT1, FLRT2, FLRT3, FLT3, FLT3LG, FLT4, FN1, FOLH1, FRZB, FST, FSTL1, FSTL3, FTCD, FUT3, FUT5, FYN, GAPDH, GAS1, GCG, GCKR, GDF11, GDF15, GDF2, GDF5, GDF9, GDI2, GDNF, GFAP, GFRA1, GFRA2, GFRA3, GH1, GHR, GHRL, GNLY, GNS, GOT1, GP1BA, GP6, GPC2, GPC3, GPC5, GPC6, GPD1, GPI, GPNMB, GPT, GRAP2, GRB2, GREM1, GRK2, GRN, GRP, GSN, GSTA3, GSTP1, GZMA, GZMB, GZMH, H1-2, H2AC25, H2AZ1, H2BC21, H3C1, HAAO, HAMP, HAPLN1, HAT1, HAVCR2, HBEGF, HCK, HDAC8, HDGFL2, HEMK2, HGF, HGFAC, HHLA2, HIBADH, HIF1A, HINT1, HIPK3, HJV, HK1, HK2, HMGB1, HMGCR, HMGN1, HMOX2, HNRNPA2B1, HNRNPAB, HNRNPK, HP, HPGD, HPX, HRG, HS6ST1, HSD17B1, HSD17B10, HSP90AB1, HSPA1A, HSPA8, HSPB1, HSPD1, HTRA2, IBSP, ICAM1, ICAM2, ICAM3, ICAM5, ICOS, ICOSLG, IDE, IDS, IDUA, IFNA10, IFNA2, IFNA7, IFNAR1, IFNB1, IFNG, IFNGR1, IFNGR2, IFNL1, IFNL2, IGF1, IGF1R, IGF2R, IGFBP1, IGFBP2, IGFBP3, IGFBP4, IGFBP5, IGFBP6, IGFBP7, IL10, IL10RA, IL10RB, IL11, IL12RB1, IL12RB2, IL13, IL13RA1, IL15RA, IL16, IL17A, IL17B, IL17D, IL17F, IL17RA, IL17RB, IL17RC, IL17RD, IL18BP, IL18R1, IL18RAP, IL19, IL1A, IL1B, IL1R1, IL1R2, IL1RAP, IL1RAPL2, IL1RN, IL2, IL20, IL20RA, IL22, IL22RA1, IL22RA2, IL23R, IL24, IL25, IL27RA, IL2RA, IL2RG, IL3, IL33R, IL34, IL36A, IL36B, IL36R, IL37, IL3RA, IL4, IL4R, IL5, IL5RA, IL6, IL6R, IL6ST, IL7, IL7R, IL9, IMPDH1, IMPDH2, ING1, INHBA, INS, INSR, IRF1, ISG15, ISLR2, ITIH4, JAG1, JAG2, JAK2, JAM2, JAM3, JAML, JUN, KAT6A, KDR, KEAP1, KIF23, KIR2DL4, KIR3DL2, KIR3DS1, KIRREL3, KIT, KLK11, KLK12, KLK13, KLK14, KLK3, KLK4, KLK5, KLK6, KLK7, KLK8, KLKB1, KLRF1, KLRK1, KNG1, KPNA2, KPNB1, KRAS, KREMEN2, KRT18, KYNU, L1CAM, LAG3, LAYN, LBP, LCK, LCMT1, LCN2, LCORL, LDHB, LDLR, LEP, LEPR, LGALS2, LGALS3, LGALS3BP, LGALS4, LGALS7, LGALS8, LGALS9, LGMN, LIFR, LILRB1, LILRB2, LIN7B, LMAN2, LMNB1, LPO, LRIG3, LRP1, LRP1B, LRP8, LRPAP1, LRRK2, LRRTM1, LRRTM3, LSAMP, LTA, LTA4H, LTBP4, LTBR, LTF, LUM, LY86, LY9, LYN, LYPD3, LYVE1, LYZ, MAP2K1, MAP2K2, MAP2K3, MAP2K4, MAPK1, MAPK11, MAPK12, MAPK13, MAPK14, MAPK3, MAPK8, MAPK9, MAPKAPK2, MAPKAPK3, MAPKAPK5, MAPT, MASP1, MATK, MATN2, MATN3, MB, MBD4, MBL2, MCL1, MDH1, MDK, MDM2, MED1, MEPE, MET, METAP1, METAP2, MFGE8, MFRP, MIA, MICA, MICB, MIF, MMEL1, MMP1, MMP10, MMP12, MMP13, MMP14, MMP16, MMP17, MMP2, MMP3, MMP7, MMP8, MMP9, MPL, MPO, MRC1, MRC2, MSLN, MSN, MSR1, MST1, MST1R, MSTN, MUC1, MYBPC1, MYC, NAAA, NACA, NAGK, NAMPT, NANOG, NAPA, NBL1, NCAM1, NCK1, NCR1, NCR2, NCR3, NEGR1, NGF, NID1, NID2, NLGN4X, NME1, NME2, NMT1, NOG, NOTCH1, NOTCH2, NOTCH3, NPPA, NPPB, NR1D1, NR3C1, NRCAM, NRG1, NRG4, NRP1, NRXN1, NRXN3, NSFL1C, NTF3, NTF4, NTN1, NTN4, NTRK1, NTRK2, NTRK3, NUDCD3, NXPH1, OAS1, OCIAD1, OLFM4, OLR1, OMD, OPCML, OSM, P4HB, PA2G4, PAFAH1B2, PAK3, PAK5, PAK6, PAPPA, PARK7, PCNA, PCSK7, PCSK9, PDCD1LG2, PDE11A, PDE1A, PDE2A, PDE3A, PDE4D, PDE5A, PDE7A, PDE9A, PDGFA, PDGFB, PDGFC, PDGFRA, PDGFRB, PDIA3, PDK1, PDPK1, PDXK, PDXP, PEBP1, PECAM1, PES1, PEX5, PF4, PFDN5, PGAM1, PGD, PGF, PGK1, PGLYRP1, PGM1, PI3, PIANP, PIAS4, PIGR, PIK3CG, PIM1, PKM, PLA2G10, PLA2G1B, PLA2G2A, PLA2G2E, PLA2G5, PLA2G7, PLAT, PLAU, PLAUR, PLCG1, PLG, PLK1, PLXNB2, PLXNC1, POMC, PON1, POR, POSTN, PPA1, PPBP, PPIA, PPIB, PPID, PPIE, PPIF, PPP3R1, PPY, PRDX1, PRDX5, PRDX6, PRKACA, PRKCA, PRKCB, PRKCD, PRKCG, PRKCI, PRKCQ, PRKCZ, PRL, PRLR, PROC, PROK1, PROS1, PRSS1, PRSS2, PRSS22, PRSS27, PRSS3, PRTN3, PSMA1, PSMA2, PSMA6, PSMD7, PSME1, PSME3, PSPN, PTEN, PTGS2, PTH, PTHLH, PTK2, PTK6, PTN, PTPN1, PTPN11, PTPN2, PTPN6, PYY, RAC1, RAC3, RAD51, RAN, RARRES2, RASA1, RB1, RBM39, RBP4, REG1A, REG4, RELT, REN, RET, RETN, RGMA, RGMB, RNASEH1, RNF43, ROBO2, ROBO3, ROR1, RPS27A, RPS3, RPS3A, RPS6KA3, RPS6KA5, RPS7, RPSA, RSPO2, RSPO3, RSPO4, RTN4R, RXFP1, S100A12, S100A4, S100A6, S100A7, S100A9, SAA1, SBDS, SCARB2, SCARF1, SCARF2, SCGB2A1, SCT, SECTM1, SELE, SELL, SELP, SEMA3A, SEMA3E, SEMA5A, SEMA6A, SEMA6B, SERPINA1, SERPINA10, SERPINA3, SERPINA4, SERPINA5, SERPINA6, SERPINA7, SERPINC1, SERPIND1, SERPINE1, SERPINE2, SERPINF1, SERPINF2, SERPING1, SET, SEZ6L2, SFN, SFRP1, SFTPD, SGTA, SH2D1A, SHBG, SHC1, SHH, SIGLEC1, SIGLEC14, SIGLEC6, SIGLEC7, SIGLEC9, SIRPA, SIRT2, SKP1, SLAMF6, SLAMF7, SLC25A18, SLITRK1, SLITRK5, SLPI, SMAD2, SMAD3, SMOC1, SMPDL3A, SNAP25, SNCA, SNRPF, SNX4, SOD1, SOD2, SOD3, SORCS2, SOST, SPARC, SPARCL1, SPHK1, SPHK2, SPINT1, SPINT2, SPOCK1, SPOCK2, SPON1, SPP1, SPTAN1, SRC, SSRP1, SST, STAB2, STAT1, STAT3, STAT6, STC1, STIP1, STK16, STK17B, STUB1, STX1A, SUMO3, SYNCRIP, TACSTD2, TAGLN2, TBK1, TBP, TEC, TEK, TF, TFF1, TFF2, TFF3, TFPI, TG, TGFB1, TGFB2, TGFB3, TGFBI, TGFBR2, TGFBR3, TGM3, THBS1, THBS2, THBS4, THPO, TIE1, TIMP1, TIMP2, TIMP3, TK1, TKT, TLR2, TLR4, TMPRSS15, TNC, TNF, TNFAIP6, TNFRSF10A, TNFRSF10B, TNFRSF10D, TNFRSF11A, TNFRSF11B, TNFRSF12A, TNFRSF13B, TNFRSF13C, TNFRSF14, TNFRSF17, TNFRSF18, TNFRSF19, TNFRSF1A, TNFRSF1B, TNFRSF21, TNFRSF4, TNFRSF6B, TNFRSF8, TNFRSF9, TNFSF11, TNFSF12, TNFSF13B, TNFSF14, TNFSF15, TNFSF18, TNFSF4, TNFSF8, TNFSF9, TNNI2, TNNI3, TNNT2, TOP1, TP53, TPI1, TPM1, TPM2, TPM4, TPO, TPSB2, TPSG1, TPT1, TSLP, TXNDC12, TYK2, TYMS, TYRO3, UBB, UBC, UBE2G2, UBE2I, UBE2L3, UBE2N, UCHL1, UFC1, UFM1, ULBP1, ULBP2, ULBP3, UNC5C, UNC5D, USP25, VAV1, VCAM1, VEGFA, VEGFC, VEGFD, VIP, VSIR, VTA1, VTN, VWF, WFIKKN1, WFIKKN2, WIF1, WNK3, WNT7A, XCL1, XPNPEP1, XRCC6, YES1, YWHAB, YWHAE, YWHAQ, YWHAZ, ZAP70, ZNRF3
Column: 41591_2023_2761_MOESM3_ESM.xlsx-output-proteins

Paper: PMC10878979
